Paper: PMC10189390
Gene lists read by software from the paper's tables and supplementary files (Rummagene). Names were converted to human gene symbols, whatever the organism studied; row order is not kept.

Column: mmc1.docx-3-Gene
Caption: Multimedia component 1
Genes (38): ABTB3, ACTA1, ACTN1, AGPAT4, AMIGO2, APBB2, ARCN1, ARL4D, BOK, CAMSAP2, CAP2, CARD10, CAV1, CAV2, CAVIN1, CAVIN4, CD44, CDA, CDH13, CDK6, CDSN, CHPF, COL12A1, COL4A6, CPA4, CSPG4, DLGAP4, DMKN, DNAJA2, F2RL1, IGF2BP2, IMPDH1, PHLDB2, RNF217, SLC3A2, SMOX, WDFY2, ZDHHC9
